Source: Rummagene, which extracts columns of genes from supplementary tables. Genes are given as human symbols even where the study used another organism, and not in the table's order.

Genes (10): PTP4A1, CD44, GAPDH, NANOG, KLF4, CD24, MEIS2, SOX2, AXIN2, PROM1
Column: WJG-22-8528.nxml--Gene

Paper: PMC5064034
